Paper: PMC8342235
Source: Rummagene, which extracts columns of genes from supplementary tables. Genes are given as human symbols even where the study used another organism, and not in the table's order.

Column: IID3-9-777-s006.doc-0-Antibody
Caption: Table **S1**  Supporting information  Click here for additional data file
Genes (9): CR2, FCER2, CD14, CXCR5, ICAM1, CD4, CXCL13, CD40, TNFSF13B
